Source: Rummagene, which extracts columns of genes from supplementary tables. Genes are given as human symbols even where the study used another organism, and not in the table's order.

Genes (39): ACTB, ARPC3, ARPC4, ARPC5, CALD1, CAV1, CKAP5, CSRP1, DNM2, FBN1, FLII, HCLS1, INF2, KRT7, KRT8, LIMA1, LMO7, LPP, MAP1B, MYH3, MYH9, MYL1, MYL6, MYO1C, MYO6, NUDC, STOM, TLN1, TPM1, TPM2, TPM3, TPM4, TPPP3, TRIOBP, TUBB2A, TWF2, WASF2, WDR1, ZYX
Column: NIHMS1503401-supplement-Sup_Table_3.xlsx-Sheet1-Supplemental_Table_3_Shared_proteins_between_normal_carotid_artery_SMC_and_endarterectomy-derived_SMC_populations
Caption: in the PANTHER classification system (18). Our list of shared proteins in this category (**Supplemental Table 3**)

Paper: PMC6309523
